Paper: PMC9995120
Gene lists read by software from the paper's tables and supplementary files (Rummagene). Names were converted to human gene symbols, whatever the organism studied; row order is not kept.

Column: elife-83602.nxml--Gene
Caption: **Table 2**  Sequence similarity between sequence used for homology modeling and template structuresMYH2MYH7MYH9MYH11MYH7B
Genes (5): MYH11, MYH2, MYH7, MYH7B, MYH9
